Paper: PMC7043958
Source: Rummagene, which extracts columns of genes from supplementary tables. Genes are given as human symbols even where the study used another organism, and not in the table's order.

Column: kcj-50-236-s006.xls-kcj-50-236-s006-Supplementary_Table_5_Functional_categories_of_proteins_greater_or_lower_abundance_in_HDL_with_high_NO_production; kcj-50-236-s003.xls-kcj-50-236-s003-Unnamed_1
Caption: that were differentially abundant in samples with high functional parameter values. Only proteins with p<0.0**5**  Supplementary Table 5Functional categories of proteins greater or lower abundance in HDL with high NO production
Genes (26): A1BG, AGT, APOA2, APOD, APOE, APOH, C4B, C6, CPB2, F2, HBB, HBD, HP, IGFALS, ITIH1, ITIH2, ITIH4, LBP, LPA, PLG, QSOX1, SERPINA7, SERPINC1, SERPINF1, TF, VTN

Column: kcj-50-236-s007.xls-kcj-50-236-s007-Supplementary_Table_6_Functional_categories_of_proteins_greater_or_lower_abundance_in_HDL_with_high_VCAM-1_expression; kcj-50-236-s004.xls-kcj-50-236-s004-Unnamed_1
Caption: categories of the proteins were classified and are presented in Supplementary Tables 4, 5, **6**  Supplementary Table 6Functional categories of proteins greater or lower abundance in HDL with high VCAM-1 expression
Genes (21): APOD, C1QB, C4B, C8B, CETP, CPB2, ECM1, F13B, F2, FBLN1, GP1BA, HLA-A, HPR, IGFALS, IGFBP3, PLTP, QSOX1, SERPINA7, SERPINF1, SERPING1, VTN

Column: kcj-50-236-s005.xls-kcj-50-236-s005-Supplementary_Table_4_Functional_categories_of_proteins_showing_greater_or_lower_abundance_in_HDL_with_high_efflux_capacity; kcj-50-236-s002.xls-kcj-50-236-s002-Unnamed_1
Caption: 2, 3. The functional categories of the proteins were classified and are presented in **Supplementary Tables 4**  Supplementary Table 4Functional categories of proteins showing greater or lower abundance in HDL with high efflux capacity
Genes (50): A1BG, A2M, AGT, APCS, APOA1, APOA4, APOC3, APOD, APOE, APOL1, ATRN, C1QB, C1R, C4A, C4B, C4BPA, C5, C6, C8G, CP, CPB2, CPN2, ECM1, F10, FN1, HBA1, HBB, HBD, HP, HPR, IGFALS, IGFBP3, IGLL5, ITIH4, LPA, ORM1, PLG, PON1, PRG4, PROS1, SAA1, SAA4, SERPINA1, SERPINA10, SERPINA5, SERPINA7, SERPINF1, SERPINF2, TF, VTN
